Paper: PMC7131892 (part 214 of 222)
Gene lists read by software from the paper's tables and supplementary files (Rummagene). Names were converted to human gene symbols, whatever the organism studied; row order is not kept.

Column: NIHMS1554664-supplement-Sup_DataSet_6.xlsx-GO_Astro_MS-Unnamed_74
Genes (72): ABCB1, ACSL3, ACVR1, AKAP5, ANXA7, AP1G2, AP3S2, ARL13B, ATP1B2, BBS5, BRK1, CCNH, COPB1, CTSH, CXCR6, EXO5, FGF8, GALNTL5, GALR2, GATA3, GCAT, GGT1, GJA1, HIF1A, HMGB2, HOXA7, HOXC13, HSP90AB1, ICAM1, IL1RN, KCTD17, KIF18A, KIF7, KLHL22, LNPK, MARCHF4, MFHAS1, MPG, MSX1, MTMR6, MYH3, NALF1, NCAPH, NODAL, NR5A2, P2RX6, PCDHGA1, PCSK6, PLA2G1B, POLR2K, PPP1R14A, PPP2CB, RAB11A, RNF146, RUVBL2, SIRT1, SIX1, SLC24A5, SMCR8, SQSTM1, ST3GAL2, STING1, TEX19, THRB, TMED10, TTL, UCN3, VEGFB, WDR48, XCL2, ZBTB1, ZDHHC21

Column: NIHMS1554664-supplement-Sup_DataSet_6.xlsx-GO_Astro_MS-Unnamed_75
Genes (72): ABL1, ACTR3, AP1M2, AP5Z1, APC, ARHGEF3, AUTS2, B4GALT5, CACNA1H, CALR, CDA, CECR2, CFAP53, CNIH2, CNTN2, CRYAB, CYP2D6, DMXL2, DNAJB13, DNAJB9, DNALI1, DPY19L1, DRD2, EBF3, ERCC2, FGB, FN1, GGTLC2, GOLGA4, HCLS1, HOXC11, IDH1, IQSEC1, ITGA6, ITGB3, KCNA5, KCNH5, KIF18A, KMT2A, MACF1, MIMS2, NCKAP1L, NKD1, NME4, NPTN, P2RX1, PCDHA9, PDS5A, POU4F2, PRCP, PRDM9, PRIMPOL, PSMC1, PSMC5, PYHIN1, RAB8A, RAD51D, RBX1, RHBDD1, SCGB1A1, SFRP1, SNAP29, STEAP3, TCAP, TSPO, TYRP1, UBE2B, ULK1, UPK3A, XRCC6, ZDHHC22, ZEB2

Column: NIHMS1554664-supplement-Sup_DataSet_6.xlsx-GO_Astro_MS-Unnamed_76
Genes (71): ABCA2, ARHGAP26, AURKC, B4GALT3, BRAF, C2CD3, CACNA1I, CCAR2, CCDC50, CELSR2, CENPN, CFAP100, CLN3, CLTB, CYB5R3, CYP2D6, CYTH1, DBH, DEPDC5, DIAPH3, DLL4, DPP6, EARS2, FOXO3, GADD45B, GALNTL6, GBA1, GLI1, IFNB1, IL20RB, KIF9, LDLR, LRIT1, MAPK15, MARCHF1, MLC1, MSTO1, NPFF, NRIP1, NTRK1, OSM, PACS2, PAEP, PCBP2, PCDHA8, PDCD6, PDCL3, PINK1, PPP1R1C, PPP1R7, PSMD13, RCAN2, RNF6, RUNX2, SCG3, SENP2, SEPTIN7, SLC24A4, SLC30A3, SMAD2, SMARCD2, SNAP23, SPRY1, STK3, TAOK3, TERT, TIAL1, TRIB3, TRIM32, TRIM9, TRPV1

Column: NIHMS1554664-supplement-Sup_DataSet_6.xlsx-GO_Astro_MS-Unnamed_77
Genes (70): AGAP2, AK8, AKAP6, AP5B1, APOE, ARC, AREL1, ARHGAP18, ATG9B, ATP6V0D1, BLOC1S6, C3AR1, CBX3, CHAF1A, CHMP3, CLVS2, CRKL, CSNK2A1, DNAJA3, DNAJB12, DOLK, DRAXIN, DYNLL1, E2F7, ESRRG, EZR, F2RL2, FZD4, GCM2, HDAC5, HELLS, HMOX1, HOXD13, HSPB1, INPP5J, IQGAP1, KCNC3, KCNK10, LGMN, LILRB2, MARVELD2, MBOAT4, MTMR4, MYBL1, MYLK3, PCDHA7, PHF13, PLCG2, POLL, PPIA, PPP1R3B, PPP1R9B, PREX1, PRM2, PSMC6, PTH, RHOT1, RTTN, RYR2, SEC24C, SFRP2, SHC1, SLC12A6, SOS1, SUSD2, TAPT1, TGFB1, TRPV4, XBP1, ZFYVE1

Column: NIHMS1554664-supplement-Sup_DataSet_6.xlsx-GO_Astro_MS-Unnamed_78
Genes (71): A2M, ABCA1, ADCYAP1, ALG10B, APOE, ATF2, ATP1A4, BCKDK, CABIN1, CDK4, CHMP4A, CST9, DNAAF19, DPM3, EGR1, ENDOG, FAM161A, FANCM, FBXO7, FGFR4, FRZB, GOSR2, GPATCH3, H3-4, HIP1R, HSPA8, IRF1, ITPK1, KCNA10, KIF16B, KMT2B, LRRK2, MCAT, MEGF8, MTX2, NCALD, NKX2-5, NOTCH1, OTOA, PCDHA5, PHOX2B, PNPLA3, PPP1R14B, PPP2R5E, PSMC1, RARA, RGS20, RNF114, RNF170, RYR3, SAXO6, SDC4, SFPQ, SH3BGR, SH3GL1, SLC8A3, SMAD7, SORBS1, SPECC1L, SPG7, SPIN1, SPRED1, SPTBN4, SRC, TIAM2, TM7SF2, TMED3, TMEM59, ZDHHC13, ZFP36L2, ZWINT

Column: NIHMS1554664-supplement-Sup_DataSet_6.xlsx-GO_Astro_MS-Unnamed_79
Genes (71): A2M, ABCB9, ALOX12B, AP3B1, ARHGAP42, ATG7, ATP1B1, ATP2B2, BCCIP, BMP4, CCT8L2, CD63, CDC20, CENPK, CENPX, CHMP1B, CIMAP3, CRADD, CXCL13, CXCR2, DDX24, DECR1, ELAPOR1, EPAS1, FOLR1, FOXRED2, FUT2, GAPDH, GOLGA2, GRIN2B, HMOX1, IFT54, JAG1, JAK2, KANK2, MAPT, MCFD2, MSX1, NALF1, NCAPH, PCDHA4, PDGFB, PKIB, PLCG1, POU2AF1, PPM1F, PPP4R1, PSMB5, PSMB6, RASIP1, RGS20, RNF125, SCIMP, SEPTIN2, SHANK2, SLC17A7, SLC6A4, SLX4, SOX9, TBC1D5, TBX1, TBX6, TCL1A, THAP9, TNFRSF11A, TOMM40, TRIM25, TRIOBP, UBXN2A, UNC13A, VPS51

Column: NIHMS1554664-supplement-Sup_DataSet_6.xlsx-GO_Astro_MS-Unnamed_80
Genes (69): ACO2, ADORA1, ANKRD27, AP3B1, ARSA, ASAP1, BARHL1, BIRC2, BMP10, C8G, CAB39, CACNA1D, CDK1, CEP19, CHD3, CHUK, DHX32, DIPK2A, DYNLRB2, DZIP3, EDN3, ESPN, ETV2, FGF18, FGF19, G6PC2, GREM2, GRIN2B, GSR, HHEX, HIF1A, HJURP, HTR2A, IFT140, KCNH1, KCNH3, KIF20A, MAP1LC3C, MUC20, MYOG, NECTIN4, NRP1, NSG1, NSL1, PCDHA2, PIK3IP1, PPP2R2D, PRDM4, PTPN22, RAB5C, RAP1A, RBPJ, RNF24, ROBO1, RORB, RTN4IP1, SH3RF2, SLC7A5, SMC3, SOX9, SUSD4, TGOLN2, TRIM28, TRIM6, TTC28, WARS2, XRCC2, ZDHHC20, ZMYND8

Column: NIHMS1554664-supplement-Sup_DataSet_6.xlsx-GO_Astro_MS-Unnamed_81
Genes (68): ABCC6, ACER2, ADPRHL1, AKAP13, AKT3, ANKLE2, AQP8, ASS1, BBS1, CBX1, CCR1, CCR3, CD28, CD5, CENPF, CGB1, COPG1, CXCL6, FBXO7, FEN1, FOSB, GRIK2, KCNMB4, KCNN3, LAMTOR2, MAP1B, MAP6D1, MAPK3, MISP, MMD, MTHFD1, MYF5, NEUROG3, NODAL, NPTN, NSG2, ODAD2, ODAD3, OGG1, PCDHA1, PDZRN3, PET100, PI4K2A, PIWIL2, PLIN3, PLSCR3, PPP2R2B, PYGL, RETREG1, RIMS4, RSAD2, S100A8, SARS2, SEPTIN3, SFRP2, SMARCC1, SMURF1, SNAI1, SPRY2, TBC1D20, TLR9, TMED7, TMPRSS3, TRIAP1, TRIB3, TRIM46, TSPO, WNT2

Column: NIHMS1554664-supplement-Sup_DataSet_6.xlsx-GO_Astro_MS-Unnamed_82
Genes (67): APBB2, APC2, APLF, ARHGAP18, ARL13B, ATG9A, AXIN1, B3GNT8, CALR3, CD69, CENPS, CHAD, COPB2, CPN2, CREB3L1, DBNL, DLL1, EGR2, ELANE, FUT3, GAL3ST1, GLI1, GPR18, HCN3, HOMER2, HOXA5, IL2RA, KAT2A, KAT5, KIF14, LAMTOR3, LILRA4, LMTK2, MAPK1, MTMR3, MYH7, NMNAT2, NPY5R, NTSR1, NUP85, PAX1, PCDHGC3, PDGFB, PLEKHG5, PLSCR1, PPP1R27, RABAC1, RAD54B, RAF1, REG3G, RNF2, RTTN, SLC9A5, SPPL3, SPTBN4, SPTLC2, SSBP3, SYT4, THY1, TIMM44, TIMP3, TMEM9, TNFAIP3, TRIB3, USP14, ZDHHC23, ZFYVE27

Column: NIHMS1554664-supplement-Sup_DataSet_6.xlsx-GO_Astro_MS-Unnamed_83
Genes (66): ABI1, AHCY, AHSG, BMPR2, CANT1, CCDC88A, CHRNA4, CHRNB2, CNGA3, CNOT12, CNST, COBL, DCLK1, DOCK2, ELK3, EP300, EXOC8, FGFR4, GABARAP, GAD2, GAMT, GPER1, GSS, GUCY2D, HOXC13, ITLN1, KCNK1, KDM4B, MAN1B1, MAPK15, MGMT, MRPL4, MYL6, NOXA1, NUP85, OSGIN2, OTX2, PCDHGC5, PIGP, PLK3, PPP1R15B, PPP1R2, PRKDC, PRMT8, PTPRS, RAPGEF6, RASGRP4, RBBP6, RIPPLY2, RUVBL1, SAMD8, SKI, SMAD7, SPPL2C, SYCP1, TCF15, TCF21, TJP1, TRIOBP, TSC2, TSPO, UBE2B, UBE2D3, UBXN2B, UNC119, VRK1

Column: NIHMS1554664-supplement-Sup_DataSet_6.xlsx-GO_Astro_MS-Unnamed_84
Genes (63): ABR, ACKR1, ACOT8, APBB1, ARHGEF2, ATP6V1D, ATR, BTG2, CA2, CAB39, CINP, CLRN1, CUX2, DNAI2, DPY19L2, DTX1, ETFB, EVL, F2, FBP1, FGF19, FUT9, GLI3, IRGM, ISG20, KCNMB1, KDELR1, KNSTRN, MAS1, MRTFB, MSH2, NOTO, OSBPL9, OSMR, PACSIN2, PCDHGC4, PDGFB, PHB1, PINK1, PKD2, PLAGL2, PLCB3, PRPF19, PYGB, RASAL1, RASGRP1, RBPJL, RNF125, RPLP1, SLC2A8, SLC35B2, SLF2, SNTA1, SNX25, SPART, STUB1, TMEM79, TNFSF14, TRIM24, TSPYL6, USH1G, WEE2, ZDHHC17

Column: NIHMS1554664-supplement-Sup_DataSet_6.xlsx-GO_Astro_MS-Unnamed_85
Genes (65): ALDOA, APBB1, ARHGAP25, BCAT2, BDKRB1, BIN1, C1S, CDC25B, CDK10, CELF4, CFAP46, CHMP4A, COG5, DEK, DUSP1, EGF, EHD1, FFAR2, FOXH1, FRK, HAO1, HTR2A, IRF3, ITGB1BP1, KIF21B, LEFTY1, LHX2, MAK, MAP1A, MEFV, MPI, MYO3A, N4BP1, NET1, NGDN, NOD2, PARP10, PCDHA10, PGAP1, PLAT, POFUT3, POLR2H, POSTN, PPP1R26, PTGES, RAD9A, RC3H1, RCAN1, RNF212B, RPL3, RSAD2, SFN, SIRPA, SLC12A9, SLC18A3, SLC37A3, SPTLC2, STX17, SYNGR4, TOP2A, TRIM16, UCN, VAMP8, VDR, WWP1

Column: NIHMS1554664-supplement-Sup_DataSet_6.xlsx-GO_Astro_MS-Unnamed_86
Genes (64): AGBL4, AP2A1, ARHGEF18, ATG7, CALM3, CCR7, CD226, CHD4, DNAAF4, DOCK10, DPM3, DRC3, ENG, FXYD2, GCDH, GOLGB1, GPER1, GREM1, GRIK4, GSKIP, HAS3, HIC1, HIF1A, HOXB3, HSP90AB1, IDH3B, IFNE, IL17A, IQGAP1, ITGB3, KIAA0319, KIF17, KIF3B, LGALS9, LPIN1, LRP5, MIS18BP1, MRTFA, MUS81, NEDD9, NIPBL, NUP43, PCDHA12, PEDS1-UBE2V1, PRRT2, PSMD7, RAB3D, RARA, RNF40, SAA4, SIX1, SLC11A2, SMAD7, SOX9, SPPL3, SPRY1, SPTY2D1, STXBP5, SYCE3, TNK1, UVRAG, VPS4B, WDR36, ZFYVE21

Column: NIHMS1554664-supplement-Sup_DataSet_6.xlsx-GO_Astro_MS-Unnamed_87
Genes (62): ADGRV1, ATP9B, BCL11B, BTBD18, CCDC181, CD83, CDK5RAP1, CEACAM5, DMP1, EDN2, ENDOV, ESYT3, ETHE1, FA2H, FBXO31, FBXO5, FMN1, FSHB, FUT7, FXYD4, GATA3, GPR183, GTF2F1, HCN4, HRAS, IFT140, IL6, LRAT, MAPRE1, MITF, MYO9B, NALCN, OTX2, PCDHGB6, PCIF1, PIDD1, PIGN, PLK3, PNOC, PPP1R35, PROCR, PTK2B, RAB3A, RASSF9, RFX4, RIPK2, RNF114, RSPH9, SEC31A, SEMA4F, SERPING1, SGO1, SMAD3, STYX, TAGAP, TEX14, TM9SF1, TOM1L1, TSPYL5, USP30, VANGL2, VPS29

Column: NIHMS1554664-supplement-Sup_DataSet_6.xlsx-GO_Astro_MS-Unnamed_88
Genes (62): ADAM8, ADGRE2, AHCY, ALDH1A1, AMFR, AP1G1, ATF4, ATP5F1D, BMP7, BMPR1A, BNIP3L, CALM1, CASP3, CAST, CCDC63, CCR6, CCT6B, CHMP4B, CNN3, CNOT10, COPE, CXCR4, DNMT1, EEF1A2, EMX1, FCRL3, FERMT1, FGF14, GOLIM4, GPAA1, HAND1, IFNA2, IFNA21, KCNA6, KCTD13, LIG4, LYN, MAPK14, MED20, MLYCD, MUC16, NCAPH, NPM1, OVOL2, P2RY1, PCDHGA5, PHB1, PMPCB, RAB5B, RAD21L1, RILPL1, RPTOR, SCARB2, SLC24A4, SPRED1, SREBF2, STUB1, TBX4, TDRD5, UGT2B28, UPK1A, ZNF804A

Column: NIHMS1554664-supplement-Sup_DataSet_6.xlsx-GO_Astro_MS-Unnamed_89
Genes (61): ADCYAP1, ADGRB2, ALDH7A1, AP1G2, ASAP1, ATP5MC2, B3GALT5, BBS1, BET1, BFAR, C8A, CBLN1, CCZ1, CEMIP, CHMP4B, CIBAR1, CNTNAP2, DCTN4, DDX17, DHODH, EPS8L2, ERCC4, FGF8, FIGNL1, FRS2, FSHR, GNG4, GOLT1A, H2AC25, HAMP, HCK, HECTD3, HOXD13, ITK, KCNJ1, KIF14, KIF18A, LEF1, LRTM1, NEUROD1, NR3C1, OAZ1, OGDH, PAX5, PCDHGA7, PPP1R14C, PPP1R16A, PTK6, PTP4A1, PTTG1IP, RAB35, SACK1D, SIX1, SLC37A1, SPRY2, SVIP, TBC1D16, TEPSIN, TERB1, USO1, VPREB3

Column: NIHMS1554664-supplement-Sup_DataSet_6.xlsx-GO_Astro_MS-Unnamed_90
Genes (61): ACOT13, ADORA1, ARHGEF7, ATP7B, CA4, CAMSAP2, CAV2, CAVIN3, CCR2, CD27, CD55, CDKN2AIP, CENPS-CORT, CHEK2, CYB5B, DCTN2, DGKQ, DMC1, DNHD1, EGF, EN1, FCER1G, FUT1, GNAT1, GPR35, HOXD13, HPN, KCNA10, KCNE4, KMT5C, MAP1LC3A, NRL, PCDHGA6, PDS5A, PGAP3, PHACTR4, PI4KA, PIEZO1, POLR2G, PRMT7, PYCR3, RAB11FIP5, RAB23, RAC2, RBBP8, RGS14, RNF6, RUVBL1, SEMA7A, SGTA, SMAD5, SSBP1, THY1, TMC1, TNRC18, TRIB3, UBE2G2, UBE2W, WDR5, WNT3, ZDHHC18

Column: NIHMS1554664-supplement-Sup_DataSet_6.xlsx-GO_Astro_MS-Unnamed_91
Genes (61): AJUBA, AKT2, APOA2, BNIP3L, BPHL, CCNB1, CCT8, CDK5R1, CDKN2B, CRYM, CTNNB1, DNAL4, EMC10, FLT1, FZD5, GHSR, GNAI2, GPI, H2BC21, HES1, HIBADH, KATNAL1, KCNH1, KCNK13, KMT5A, LCAT, LLPH, MEI4, MUC1, NAA60, NPR1, NR1H2, OTOGL, PCDHGA8, PDGFD, PFN1, PLVAP, POLE, PPME1, PPP2CB, PPP4R2, PRTN3, RAB22A, RAB8A, RASA3, RASSF2, RNF112, RP1L1, RXFP2, S1PR1, SEC24B, SGIP1, SIPA1L3, SNX3, STX1A, SUPT20H, TTK, VAV1, VCPIP1, VMA12, WDR5B

Column: NIHMS1554664-supplement-Sup_DataSet_6.xlsx-GO_Astro_MS-Unnamed_92
Genes (59): AP1S1, AP5S1, ATP6V0A4, BCR, C1QC, CCL11, CDCA8, CDK5RAP1, CDKN2A, CENPT, CFAP91, CLTC, CNTN2, COG7, CRIPT, FGG, FIG4, FOXP1, FZR1, GABRB3, GAL3ST3, GARS1, GRHL1, H1-10, HERC2, HMOX2, HNRNPH1, IFNA1, IRGM, KAT2A, KCNJ16, KCNN3, KCNN4, KIF20A, MAPK3, MGARP, MUC1, MYH9, NPTN, NRL, NTRK3, PCDHGA10, PDCD6, PIK3CA, POGLUT1, PRKCD, RORC, SGTA, SLC51B, SYVN1, TEX15, TGFB1, TNK1, TOP3A, TOPORS, TRPM4, UBXN2B, ZAP70, ZWINT

Column: NIHMS1554664-supplement-Sup_DataSet_6.xlsx-GO_Astro_MS-Unnamed_93
Genes (58): ACTN4, APC, B3GALT6, C1R, CNGA3, FGB, FMNL2, FZR1, HAS1, HNRNPF, HOXA7, IK, IL12B, IQGAP1, ITGB6, ITPKB, KCNIP3, KIF18A, LMTK2, LRRC4C, MAP2K2, MYCN, MYO6, NAV2, NOD1, NOP53, NPPA, NPRL3, ODAD3, PARD6A, PCDH9, PCDHGA11, PLEKHG7, POFUT2, PPP1R16B, PPP2R2A, PSMC6, PTCD1, PUM1, RAB31, RAD51B, RASGRP1, RMDN3, RP1, RPS16, SCYL1, SEPTIN9, SFTPD, SGMS2, SHH, SLC17A7, SLC24A2, SMURF2, SMYD3, UBE2G1, XRCC3, YKT6, YTHDF2

Column: NIHMS1554664-supplement-Sup_DataSet_6.xlsx-GO_Astro_MS-Unnamed_94
Genes (58): AGAP5, AGO2, AP3M1, ATP6V1D, BCAT2, BCL2L10, CCDC85B, CD1D, CDC37, CDX2, CEBPZ, CEP192, CEP290, CHP1, CNIH3, CR1, DECR1, DLC1, DMPK, DNAH14, DNM1, DNMT1, DYNC1LI2, ELFN1, ELOVL7, FUT2, HTRA2, IL6R, KCNMA1, KCNMB1, LDLR, LNPEP, MBIP, MED10, MYO1A, NAP1L1, NKD1, NOP53, NSG2, NUDT1, P2RY6, PCDHGB2, PCID2, PHC2, PLEKHG4, PPP2CA, PRKAR1A, RAX, RPS19, RUVBL2, SHCBP1, SLC1A1, SOX13, SWAP70, TFDP1, UBE2I, USP10, VAPB

Column: NIHMS1554664-supplement-Sup_DataSet_6.xlsx-GO_Astro_MS-Unnamed_95
Genes (57): AGFG1, APBA1, APP, ARHGEF12, ATF2, B3GLCT, BST2, CAV2, CCL11, CDK20, CFAP73, CFI, CRLF3, DLGAP5, DSCC1, ETS1, FGF21, FIBP, FUT7, GAPDHS, GSK3A, HADHB, HOOK1, IFT20, IL1R1, INPP5J, KCNS2, KIF25, LOXHD1, MKRN1, MPDZ, MRPL32, NBEA, NR3C1, NTNG1, OTX2, PCDHGB4, PLCG1, PRLR, PSMC1, RAB11A, RAD51D, RNF180, SLC12A9, SLC1A6, SMAD7, SPRED2, SQLE, SYT2, TOGARAM1, TOP2A, TSC1, TSC2, TSPYL4, VAV3, VCAM1, ZC3H8

Column: NIHMS1554664-supplement-Sup_DataSet_6.xlsx-GO_Astro_MS-Unnamed_96
Genes (56): ACIN1, AKT2, ARAP1, ATP6V0E1, BLOC1S3, CABP2, CAV1, CDK5R1, CENPP, CHMP2A, CRABP2, CUBN, DCAF1, DCSTAMP, DNAJC3, DRD2, DYNC2H1, EHF, ESM1, FGFBP3, FOXN1, FRS2, FUT4, GAPDHS, GHRL, GJA10, GOLT1A, GSR, IFT54, IL33R, INO80, KCNJ6, KNL1, KRT6A, LPAR1, LRPPRC, MDM4, MEF2D, MEFV, MYH2, NET1, NLRP3, NSMF, OGDH, OIP5, PCDHGB7, PTGIS, PTPN22, RAB5A, RARA, RASGRP1, RNF122, SEC23IP, SLX4, TBCCD1, TWNK

Column: NIHMS1554664-supplement-Sup_DataSet_6.xlsx-GO_Astro_MS-Unnamed_97
Genes (56): ADORA1, ALKBH2, AREG, ARHGAP1, B4GALNT1, CENPO, CHD8, CHST2, CNOT7, COL4A3, CSPP1, DEFA1, ECT2, EGFR, EML2, ERCC2, FXYD4, GCNT1, GOSR2, GSK3A, H3-5, HACD1, HIF3A, HRAS, HSPB1, IFT140, IL6, ITSN2, KAT8, KCNJ15, KNSTRN, MBP, MED6, MESP1, MYH14, NRG1, PARD6A, PCDHGB1, PIK3R1, PITRM1, PLOD3, POFUT4, POLR2L, PPARG, PPP1R36, RAPGEF2, RNF185, SEC61B, SERTAD2, SNX4, SYT2, TFCP2, THADA, YIPF2, YWHAZ, ZBTB17

Column: NIHMS1554664-supplement-Sup_DataSet_6.xlsx-GO_Astro_MS-Unnamed_98
Genes (54): A2M, ADRA2A, ATP1A3, BIRC6, BOK, CCN3, CENPE, CPNE9, DDOST, DNAJB13, DNASE1L3, E2F4, EFNB2, ERBB4, ERCC2, ERRFI1, FAM20C, FOLR1, GOSR1, GPHRB, HACL2, HERC1, IFNA5, IFNA7, KCNB1, KIF3B, KLF4, LIMK1, MAU2, NAPSA, NCK1, NOC2L, NR5A2, NTRK1, PCDHGA3, PPP1R14D, PRKAA1, PRKAG2, RGMA, SEC24D, SGPL1, SLC2A8, SMAD3, STAM2, SYK, TFAM, TSC2, TUBGCP3, UBE2R2, VAMP1, VHL, XRCC2, ZC3HAV1, ZNF354A

Column: NIHMS1554664-supplement-Sup_DataSet_6.xlsx-GO_Astro_MS-Unnamed_99
Genes (55): ALG11, ATF6, AURKC, BCL2A1, BMF, BMP4, BRDT, CAV1, CAV3, CD2, CEP85, CLN3, DENND4B, DHX35, DNAH17, DOLPP1, DVL1, ENG, FAM91A1, FFAR4, GCDH, GCK, GLOD4, GOLGA4, GRB2, GRIN2D, H1-0, IFNA14, IFNA16, IL33, KCNA6, KCNE2, MIF, MYC, MYF5, NKX3-1, NPY5R, PCDHA3, PPIF, PYCARD, RAD54B, RIC8A, RMDN2, RNF138, SBDS, SLC26A5, SLC30A3, SMPD1, STARD3, SYCP3, SYNGR2, TAOK1, UPK2, VTI1A, WBP2

Column: NIHMS1554664-supplement-Sup_DataSet_6.xlsx-GO_Astro_MS-Unnamed_100
Genes (53): ADGRG1, ALMS1, ANK3, ARID2, BLM, C1QBP, CHMP2A, CHMP3, CLVS1, CREB1, CRTC1, CSK, CYP19A1, DBF4B, DUS4L, DYNLT4, ECE1, EGR3, ERLIN1, EVPL, FUT4, H3-3B, HSP90B1, IFNA17, IFNK, IL3, KIF2B, LRRC38, MACF1, MDM2, MYL2, NOD1, NUMBL, OVOL2, PBX3, PCDHGA9, PDE5A, PDLIM1, PTGDS, RAB5C, RHOT2, RPL38, SLC67A1, SLIT2, SMCHD1, SNX18, SRC, STIM1, TFAP2A, TGOLN2, VPS18, VPS4A, WT1

Column: NIHMS1554664-supplement-Sup_DataSet_6.xlsx-GO_Astro_MS-Unnamed_101
Genes (53): AKAP6, AREG, ARHGEF33, ATXN2L, BSCL2, CAMK2N1, CD207, CEP104, CFAP54, CHID1, CHMP1A, CTNNB1, DCC, DVL1, ELFN2, EMILIN1, ERLIN1, ETV6, F3, FBXW4, FZD4, FZR1, GIT1, ID1, IFNA4, IL31RA, ITGB3BP, KCNT2, MEN1, MRPL27, MYB, NTRK1, OGDH, PCDHGB3, PMAIP1, POU2F3, RC3H1, RCC2, RIPK2, SAR1B, SCN1B, SFRP1, SFRP2, SHISA2, SULF2, TCIRG1, TOP1, TPT1, TSPYL1, TUBGCP6, VDR, VWA8, ZEB1

Column: NIHMS1554664-supplement-Sup_DataSet_6.xlsx-GO_Astro_MS-Unnamed_102
Genes (52): ARHGEF28, ARL8B, ASPA, BIN3, CARF, CCNL1, CH25H, CPE, CPEB3, DAB2, DCLRE1A, DCUN1D3, DIAPH3, ELOVL6, EPHA4, ESYT2, FBXL15, FGG, GSK3A, HIBADH, IKBKB, IL18, IPO4, KATNAL1, KCNJ1, KCNJ9, KIF19, KIF2C, LRIT3, LRRC59, MAP7D1, MBD2, MBL2, MCL1, MIF, MTMR9, MYO1B, PCDHGA4, PLCB1, RBPJ, RNF38, RPL19, RRAS, SLC11A2, TCF21, TGFB1, TIMELESS, TOP2A, TRAPPC4, TRAPPC6B, TSPEAR, YWHAB

Column: NIHMS1554664-supplement-Sup_DataSet_6.xlsx-GO_Astro_MS-Unnamed_103
Genes (50): ADAM17, ADAP2, ARHGEF38, ARL6IP1, BNIP3L, C9orf72, CALN1, CDC20, CDC37, CLCN3, CYP3A5, FBXW7, FGB, FOXO3, GALK1, GBX2, GJC3, GRHL1, GRIK5, GRPEL1, H2BC26, KCNE4, LAMTOR5, LEF1, LONP2, MYO5C, NME1, NRGN, NUF2, OSTN, PFN1, PHB1, PI4KB, PIK3R4, PKD2, POFUT4, PPP1R14A, PTK7, RAN, RNF144B, SH2D4A, SIX1, SLC9C2, SPDYA, SSTR1, TBX1, TMEM59, TNFRSF11A, TRPV4, UBE2S

Column: NIHMS1554664-supplement-Sup_DataSet_6.xlsx-GO_Astro_MS-Unnamed_104
Genes (50): AADAT, ABCC1, ADAM30, ARHGEF25, ATG7, ATL1, CAMK2N2, CAMK4, CCDC47, CD274, CD300A, CDK6, DACT3, DENND5A, EIF2AK3, ENO3, EPS8L2, ETV6, FLRT2, FOLR1, FRMD5, GRIA1, H4C16, HAND1, HAX1, KCNA1, KCNK13, LRRC52, NEK2, NOTCH1, NTF3, ONECUT2, PHF21A, PLEKHM2, PLOD3, POLG2, PPP1R37, PSEN2, PTN, PTPRB, RNF121, ROR2, SEPTIN12, SERPINF2, SH3D19, SNRNP70, TTBK2, VAV1, VPS4A, YWHAE

Column: NIHMS1554664-supplement-Sup_DataSet_6.xlsx-GO_Astro_MS-Unnamed_105
Genes (49): ALOX12, AMBP, ARAP1, ATP8B4, CAMTA1, CASP3, CAV1, CDK9, CENPF, CTSC, DMRTC2, DPAGT1, DYNC1LI1, ENPP1, ESRRB, FGF1, GRIA2, HECW2, HHEX, KCNF1, KCNJ16, KIDINS220, KIF1C, KLF2, LAMTOR3, LZTS2, NLRP12, ODAD3, OTOS, PAK1, PDHX, RASA3, RPL15, RPS27A, RRAGC, RTEL1, SCNN1A, SEC13, SGMS1, SLF1, STAT3, SYT10, TBC1D17, TCF12, TLK1, TNFAIP1, VRK3, ZEB2, ZFP36L1

Column: NIHMS1554664-supplement-Sup_DataSet_6.xlsx-GO_Astro_MS-Unnamed_106
Genes (49): ALDOC, ARAP1, AZIN2, BIVM-ERCC5, BMPR2, BYSL, C3AR1, CDC37, CENPC, CENPW, CPT1A, DHCR7, ECE1, EMX2, FGF3, FGF8, GCNT1, HERC3, HOXB3, HSPA8, IFT54, ITGB1, KCNJ3, KIF1A, KLC2, KLF4, MERTK, MYOCD, NBN, NDUFS8, NECAP2, NPHP3, PHYH, PSENEN, PTK2B, RCAN2, SLC17A8, SLC24A2, SMO, SNCA, SPRED1, STAG1, STX1A, STX2, TEX15, TMEM165, UBE2D3, URI1, XCL2

Column: NIHMS1554664-supplement-Sup_DataSet_6.xlsx-GO_Astro_MS-Unnamed_107
Genes (48): APOA5, ATP1A1, ATP6V0B, BCR, BOD1, CACTIN, CCNB1, CCR2, CDC50A, CEBPG, CISD2, CKAP5, COPZ1, COQ5, CUBN, DLL4, DVL1, DYNLT2B, FOXK2, GTF2B, GTF2F2, H3C14, HERC6, HOXB1, HOXB9, KCNMA1, KIF14, LDLRAP1, LPXN, LRTM2, MAP1S, MCM4, MGAT4D, NFKB1, OAZ3, POU4F2, PPP1R3B, RASIP1, RCE1, REG3A, S100A8, SIPA1, SLC24A5, SMC3, SNX14, TH, WFS1, WNT5A

Column: NIHMS1554664-supplement-Sup_DataSet_6.xlsx-GO_Astro_MS-Unnamed_108
Genes (48): APOA4, ARHGAP1, ARL8B, ATP5F1B, BPTF, CAMSAP1, CBL, CCDC183, CD63, CDCA5, CEBPB, CLN3, COPG2, E2F8, ERCC2, FAT4, FBXW7, GIT1, GLRX3, GOLGA8B, GREM1, GRIK3, H2BC18, HERC5, HES1, HNRNPD, IMPACT, IRAG2, KCNE1, KCNS2, NDUFS3, NFIC, NIPSNAP2, NUP210L, OSBPL9, P2RX1, PIK3R2, PLCL2, PLEKHG4, PLG, PPP1R14B, RAB5B, S100A7, SLC29A1, TBX2, TGFB1, UGDH, XXYLT1

Column: NIHMS1554664-supplement-Sup_DataSet_6.xlsx-GO_Astro_MS-Unnamed_109
Genes (46): ACSS3, AMBRA1, ANAPC15, ARHGEF12, C1QB, CACNA1D, CD244, CD3G, CD81, CHRNE, CYP2C18, FZD7, GRIK2, GSK3A, IFT57, IGF2R, INCENP, LAMA5, LEF1, LTV1, LYST, MIGA2, MLLT3, MYH14, NAP1L4, NKX3-1, NPHP1, PIGG, PKD2, PPARGC1A, PPP2R1A, PSRC1, RAB35, RNF185, RUVBL1, SEPTIN4, SLC4A9, SNX19, SULF2, TBX19, TMIE, TTLL3, TUBGCP2, UBXN2A, ZFYVE27, ZNF639

Column: NIHMS1554664-supplement-Sup_DataSet_6.xlsx-GO_Astro_MS-Unnamed_110
Genes (45): ACAD10, AFG2A, AP2M1, ARFGEF3, ASIC2, ATP1A3, BAIAP2, BIRC2, BRAF, C1QA, CCZ1, CD81, CLIP1, CUL4A, DOLK, DSN1, DYSF, F10, FOXB1, GNAT3, GPRC5B, HCN1, INVS, KCNJ6, MET, MYOG, OSBP, PDE4D, PDX1, PIK3R2, PNPO, PPP2R2D, PUM1, RAMP2, RECQL5, RPS13, SCAMP5, SIPA1L1, SLIT2, SPRED2, SSBP2, TIAM1, TNNC1, UBC, USH1G

Column: NIHMS1554664-supplement-Sup_DataSet_6.xlsx-GO_Astro_MS-Unnamed_111
Genes (43): ALDH2, AMOTL2, ANKLE2, APOA5, AUTS2, BAHD1, CAMKK2, CCR7, CD1D, CDC50A, CDCA8, CDK5R1, CENPU, CLTA, CNTNAP1, DDX49, DUS2, DYNC1LI2, ELL, FOXP1, HOXA7, HOXC5, HSD17B1, KCNJ15, KCNK5, KIF3A, NFIB, NOD1, NR6A1, NTRK1, PELI2, PIK3R1, PPARG, PPFIBP1, QTRT2, SAA1, STX5, SYS1, TBX1, TMEM141, UBE4A, UNC119, VPS4B

Column: NIHMS1554664-supplement-Sup_DataSet_6.xlsx-GO_Astro_MS-Unnamed_112
Genes (43): AADAT, ACSL1, APOA4, ATP4A, CDKN1B, CELF1, CFAP206, CORO1C, DRAXIN, EPB41L5, EPS8L2, ESPL1, FCER1G, FKBP8, GBA1, GID4, GNAT1, GPATCH11, HSPB1, IL20RB, INPP5B, KCNV1, KCTD10, KIF18A, LRRC51, MAP1B, MAP2K2, MBOAT4, MPP2, MRPL51, NCAPG, NEUROG3, NR6A1, PEF1, PKIG, RAMP1, RARG, RNF207, SEC24A, SLC7A11, USP3, VPS26A, VPS36

Column: NIHMS1554664-supplement-Sup_DataSet_6.xlsx-GO_Astro_MS-Unnamed_113
Genes (42): A2M, ACVR1, AGAP6, ANAPC15, ANGPTL3, APOC3, ARK2C, ATP13A1, ATP6V1A, CANX, CNBD2, DMRT2, DPYSL3, ECPAS, EGR2, ERN1, FER, GJA1, GPSM2, GRM5, GSK3A, IFNG, KCNB1, KCNC2, MTRF1L, MTUS2, OPTN, PLEC, POLG, POU4F2, PPP1R27, RHEB, ROR1, RUNX1, SPC25, TGFA, TNS2, UGDH, USP44, USP5, VANGL2, YWHAE

Column: NIHMS1554664-supplement-Sup_DataSet_6.xlsx-GO_Astro_MS-Unnamed_114
Genes (40): ACCS, ANXA11, BCL2L11, BHLHE41, CALR, CBLC, CDK6, CEP164, DNAH11, DPM3, EPS8, FBXO9, FLI1, FZD5, GABRA5, HES3, KCNE2, KCNJ4, KIF26B, MAP2K1, MYH8, NUPR1, PGLYRP3, PPP1R2, PRKAG2, PTGES3, RANGRF, SCAP, SETDB2, SIPA1, SLC31A2, SNX21, STARD13, SUV39H2, TICRR, TLX2, TRAF2, TRPV4, UPK1B, USP5

Column: NIHMS1554664-supplement-Sup_DataSet_6.xlsx-GO_Astro_MS-Unnamed_115
Genes (42): ACVR1, ADAM17, AFAP1L2, ANKH, ARPC3, ATP6V0A4, BCAS3, BRIP1, C8G, CALR, CDCA2, CENPH, DAO, FAF2, GLRB, GNGT1, HCRT, HOXB2, HOXC11, KCNV2, LTA4H, MAPK8, MDK, MERTK, MRPL18, MYH10, NOSIP, OTOF, PDZD7, PTN, PUF60, RAB22A, RBM24, SEPTIN7, SLC18A2, SLC31A1, TAX1BP3, TRIM46, VAV3, WNT6, ZBTB7B, ZIC1

Column: NIHMS1554664-supplement-Sup_DataSet_6.xlsx-GO_Astro_MS-Unnamed_116
Genes (42): ABCA2, ACBD5, ALDH5A1, ALX1, ANO6, APLNR, ARHGEF38, ATP5MC3, BAG2, BATF3, CABYR, CAV1, CBX3, CDK5RAP2, CEBPG, CLDN7, COP1, CYP27B1, DERL1, ESPN, EXT1, FCRL3, FGF6, GAPDH, GNAI1, KCNG4, LRRC38, MERTK, MRTFB, NEDD9, P2RX3, PMEPA1, REEP6, SKP1, SLC30A3, SOS1, SYCP2L, TGFBR2, TMED3, TP53, TPT1, YWHAG

Column: NIHMS1554664-supplement-Sup_DataSet_6.xlsx-GO_Astro_MS-Unnamed_117
Genes (42): AGPAT5, ASIC1, ATP6V1B1, B2M, CBX4, CD19, CLTA, CSNK1A1, DDX50, DSCC1, EPHA4, ETS1, FMN2, FN1, GABPA, GNAZ, GPLD1, GRB10, H1-10, HNRNPU, HOXC9, IKZF3, KCNAB1, KCNT2, MAGI2, MCOLN2, MRPL2, MYH11, P2RX2, PGAM5, PRMT8, RAP2A, RBPJL, SOCS6, SPPL2C, SPRY1, TBC1D12, TIMELESS, TPI1, TTPA, UBR3, WASF1

Column: NIHMS1554664-supplement-Sup_DataSet_6.xlsx-GO_Astro_MS-Unnamed_118
Genes (42): ACAD10, AHCTF1, AP1G1, BATF, CD163, CDCA3, CEMIP2, CRBN, CUX2, ENO2, EPM2A, HARS2, HOXB4, HSPB1, IFT20, INSIG1, KCNJ9, KCNK9, KDM5B, KLHL12, LCT, LDLR, MAD2L1BP, MARCHF1, MTERF3, MYO18B, NLRP14, NUMA1, OTOG, PKIA, PPP1R26, PRDM15, PTK7, PTPRT, RAD51C, RGS21, RUNX2, SHH, SPPL2A, THY1, TM9SF2, VCAM1

Column: NIHMS1554664-supplement-Sup_DataSet_6.xlsx-GO_Astro_MS-Unnamed_119
Genes (41): AP1AR, ARTN, ATP6V1B1, CD3D, CFDP1, CLN3, CTNNBIP1, DHX40, ERBIN, FANCC, GGA3, GRM7, HEY2, HSPA9, ILK, IRF1, JAM2, KCNA1, KCNAB3, LAMTOR3, MRTFA, NUP85, NUSAP1, OGFOD2, PPP1R17, PPP2R2B, PRKAB1, PSRC1, PTPN1, QKI, RAB35, RERE, RNF175, RNF7, SLAMF6, SLC9C2, SNX9, SOCS5, SSBP3, TBX1, VAMP4

Column: NIHMS1554664-supplement-Sup_DataSet_6.xlsx-GO_Astro_MS-Unnamed_120
Genes (41): ABTB1, AP5S1, ARID1A, BUB3, CDK5R2, CNGB3, CNMD, CPN2, CREB3L1, DSE, EML2, FBXW7, FZD5, GAPDH, GFAP, HACD4, HK1, HOOK1, HSPA9, KNL1, LRRC52, M1AP, MRPS27, MYO6, NDEL1, NEDD9, OPRM1, PAPPA2, PLAC8, PRKAG2, RASGEF1B, RECQL5, SKP2, SLC16A1, SLC39A10, SOX9, SRC, TEPSIN, TFEB, VAMP8, WT1

Column: NIHMS1554664-supplement-Sup_DataSet_6.xlsx-GO_Astro_MS-Unnamed_121
Genes (41): ACTR2, AGXT2, APC, AUP1, CDCA5, CTLA4, DDX5, ECRG4, F2, FAM110A, FBXO5, FITM2, FKTN, FOSB, GPNMB, HTT, IL7R, KCNJ3, KCNS3, LAMP5, LDHB, MESP1, NNT, NR2F2, PDGFRB, PGAP1, PINK1, PPARGC1A, QARS1, RNF145, RPS26, RSPH1, SCARB2, SEC13, SLC26A8, SLC7A7, STXBP3, TCF21, TRAF3, UST, ZBTB7B

Column: NIHMS1554664-supplement-Sup_DataSet_6.xlsx-GO_Astro_MS-Unnamed_122
Genes (41): ABCC3, ACOX1, ASPN, ATP1A1, CALM1, CEP350, CSNK1A1, CXCR2, DYNC1I1, F11R, GMDS, GMEB1, GPAA1, GZF1, HSPA8, IL6, ISLR2, ITGB3, KCNMB3, KIF11, LHFPL5, LRRC15, MESP2, NOTCH1, NR3C1, PKD2, POPDC1, PRKAR2A, QKI, RAB14, RBSN, RNF44, RNF8, ROR2, SLC2A1, SUMO1, TICAM1, TOMM40L, TUBGCP3, VPS33A, ZC3H12A

Column: NIHMS1554664-supplement-Sup_DataSet_6.xlsx-GO_Astro_MS-Unnamed_123
Genes (40): ACTR3, ADORA1, ADRB2, AFTPH, AGXT2, AKR1A1, AMBP, ATG2A, C1S, CCM2, CCND3, CKS1B, CTNNB1, ELOVL2, FCER1G, HECW2, HK2, KASH5, KCNG3, MBP, MIS18A, MSX2, MYH3, MYO1G, NFE2L2, NFIA, NNT, PAX1, PCCB, PPP1R14C, RNF217, RPL27, SBDS, SHH, SLC29A1, SNX6, VPS37B, WNT5A, XRCC2, ZEB1

Column: NIHMS1554664-supplement-Sup_DataSet_6.xlsx-GO_Astro_MS-Unnamed_124
Genes (40): ABHD17A, ABR, CDK5RAP2, CENPE, DHX15, DLG4, DLGAP5, EIF4G2, ENG, EPB41L5, GRIK1, HCN1, HMGCR, INHBB, KLF4, LRIG2, MREG, MRPL3, MTHFD1L, MTOR, NEUROD1, NLRX1, NNT, OSBPL1A, PARK7, PCCB, PFKFB4, PGAP1, PMF1, POLR3A, PROS1, SHPRH, SLC17A5, SREBF2, SYK, TCF15, THBS4, TMED10, TRIB1, ZEB2

Column: NIHMS1554664-supplement-Sup_DataSet_6.xlsx-GO_Astro_MS-Unnamed_125
Genes (40): AGXT2, AIRE, AKAP7, AMBRA1, APAF1, CCNG1, CCNYL1, COPS5, DAB2IP, DDX25, DGUOK, EDEM3, HEYL, HOXC6, HSPA2, ITGB6, KCNK3, KCNK5, KIF12, KRAS, LDLR, LRSAM1, LRWD1, NPRL2, NR1D1, NUP155, PHACTR4, PJVK, RBP1, RMC1, S1PR1, SGMS1, SH3BP5L, SIGIRR, SLC25A44, SPATA22, SYT9, TESK1, TSHR, VAX1

Column: NIHMS1554664-supplement-Sup_DataSet_6.xlsx-GO_Astro_MS-Unnamed_126
Genes (40): AADAC, CCNE2, CEACAM16, CHMP2A, CNEP1R1, CXCR5, DSCAM, DYNC2I1, ENPP2, ESCO1, FGF1, FZD4, HERC4, HOXC4, HSPA8, IRF3, ITGA4, KASH5, KCND3, MYL12B, NDUFS7, NOS3, NPC1, PFKFB4, PITX2, PLSCR1, PTPN22, PYGO2, RAPGEF1, RNF19B, SLC25A36, SLC35B4, SPAG8, SPC24, SSRP1, STAT6, STC2, SV2C, TBX2, TCIRG1

Column: NIHMS1554664-supplement-Sup_DataSet_6.xlsx-GO_Astro_MS-Unnamed_127
Genes (40): ABCG2, ACADL, ADAM30, ARC, AXL, CAMKK2, CCL11, CCN3, CNIH2, COPA, DDX6, DVL1, FBXO2, FGF12, GRXCR1, HACD2, HRG, HYAL1, ICA1L, ITGA1, KIF13A, KIF2C, MTA2, MVB12A, NR3C1, RAB3GAP1, RNF144A, RPS15, SFN, SGO2, SHC1, SIX1, SLC9C1, SPATA18, TBX20, TBX4, TSC1, TUBGCP6, YIPF2, ZP3

Column: NIHMS1554664-supplement-Sup_DataSet_6.xlsx-GO_Astro_MS-Unnamed_128
Genes (40): ATF4, CHMP1A, CLASP2, CLTA, CLTB, CSNK1A1, CSPG5, DLL1, EIF3A, FBXO4, FBXO6, FGFBP1, FHL2, FOXO1, GPX1, HNRNPK, IFITM3, IFNG, IL6R, IL6ST, INO80, KCNC2, KCNK7, LIAS, LRRTM4, MAEL, MRPL19, MYO7A, NFKBID, PPME1, RARG, RPL39L, SACM1L, SERPINA3, SLC25A46, SUMO1, TCIRG1, TP53I3, TRPM6, TUSC2

Column: NIHMS1554664-supplement-Sup_DataSet_6.xlsx-GO_Astro_MS-Unnamed_129
Genes (39): ACSL6, CACUL1, CCR5, CD55, CDK5R1, DKK1, EPCAM, FOXP1, FOXP2, GAPDH, GLS, GTF2H1, IFNAR1, IL2RA, KCNH6, KNSTRN, LY6D, MAP2K5, MEAF6, NDUFS7, NETO1, NFE2L2, NUF2, NUMA1, OTX2, POC1A, RAB11FIP4, RAPH1, RIPPLY2, RND3, SCAP, SDC4, SEC24C, SMC4, SSPN, STRC, THRB, UBXN2B, UCHL5

Column: NIHMS1554664-supplement-Sup_DataSet_6.xlsx-GO_Astro_MS-Unnamed_130
Genes (38): ABCC5, ACADL, ADAD1, ANAPC2, ARF1, ARK2N, ATP5F1B, BMPR2, CDC20, CXCL16, CYP1B1, ECT2, FEZF1, FLI1, FZD2, GIPC1, GJB6, HSPE1, KCNE3, KCNJ4, KLRD1, MTUS1, NUSAP1, POGZ, PPIF, PPP2R2A, PRKAB1, RAD21, RBPJ, RPL22, SMCR8, SNAI1, TACR1, TBC1D5, TMEM59, TRPV1, VDAC2, ZNF143

Column: NIHMS1554664-supplement-Sup_DataSet_6.xlsx-GO_Astro_MS-Unnamed_131
Genes (38): ACADL, ARL8A, BDNF, DBH, DSG1, ELFN1, EMILIN1, GNAI2, GTF2H3, HHEX, HORMAD1, HOXD13, KCNA3, KCNV2, KIF14, KIF23, LANCL1, MCFD2, MED21, MOAP1, MRPL37, PARK7, PBLD, PRKDC, RAB23, RAB3GAP1, RBSN, RHOH, RHOU, RREB1, SDC3, SEPTIN7, SERPINA1, SGO1, SOCS4, SUGT1, SUN1, ZSCAN21

Column: NIHMS1554664-supplement-Sup_DataSet_6.xlsx-GO_Astro_MS-Unnamed_132
Genes (37): ANXA3, ARL8A, C5AR1, CD36, CDC16, CDK5R1, CHRM2, CNTFR, COQ10B, CRYBA1, DDX55, DOCK7, E2F8, ELAPOR1, EPM2A, FBXL5, GLS, HNRNPU, HOXB7, IL7R, KCNA2, KCNG4, MESP1, NAPSA, NOS3, NRSN2, PAK2, PARK7, RHOB, ROPN1B, SKA3, SPATA19, SUMO1, TRIP12, TUBGCP4, VCAM1, WNT1

Column: NIHMS1554664-supplement-Sup_DataSet_6.xlsx-GO_Astro_MS-Unnamed_133
Genes (36): ANAPC16, ATP5PB, CD46, CDK5RAP3, CIAO1, CYB5A, DIPK2A, EFNB2, ELANE, FCAMR, GRIN3B, IL12A, KCNJ10, KDM8, LEF1, LONRF1, LRPPRC, MAP1S, NEK4, NPM1, NRL, OSBPL11, P2RY12, PCSK2, PDLIM4, PECR, PRKACG, RAB17, RFC5, RNF19B, TEC, TEF, TFEB, UBE2B, ULK1, UXS1

Column: NIHMS1554664-supplement-Sup_DataSet_6.xlsx-GO_Astro_MS-Unnamed_134
Genes (36): ABCB6, ACTR3, ADPRS, BMP4, CDH4, CENPN, CHD4, CNN3, COPG1, CR1L, CREB3L1, DAP, ECRG4, EGF, FANCD2, KCNG2, KCNK9, KLF16, LAMP5, LGALS9, MFF, MFN2, PARK7, PPP1R9B, PRKAG1, PRKAG3, RBPJ, RGS8, RUBCN, S100A9, SLC10A2, TBATA, TRIM11, TRIM54, TUBGCP2, VPS25

Column: NIHMS1554664-supplement-Sup_DataSet_6.xlsx-GO_Astro_MS-Unnamed_135
Genes (36): AP2A2, ARSB, CENPA, CEP85, CNGB3, CPT1C, CR1, DAZAP2, DUSP3, DYNC1LI1, FGFRL1, GNA13, GRHL3, KIF11, KYNU, LLGL1, MARCHF1, MDN1, NDEL1, NR1H2, OPRD1, PLK1, PRELID1, PTF1A, RAD23B, RGMA, S100A12, SEC24B, SERPINE2, SH3RF1, SLC9A4, SOX9, STK11, TPO, TRPV5, WARS2

Column: NIHMS1554664-supplement-Sup_DataSet_6.xlsx-GO_Astro_MS-Unnamed_136
Genes (36): ADORA1, APOA1, ASCC3, ATP6V0E1, AUTS2, BLK, CDCA5, CFI, CLU, COPB2, CRHBP, CSF1, DCTN5, EFNA5, FOXI1, GPR183, KCNE1, KCNMB3, KIF20B, KYNU, LATS1, MRPS15, PODXL, PRKAR1A, RABGEF1, RARA, RIMS3, SCP2, SORBS3, SPTBN1, SUN5, SYNGR3, UBB, VASP, VPS4A, WARS1

Column: NIHMS1554664-supplement-Sup_DataSet_6.xlsx-GO_Astro_MS-Unnamed_137
Genes (36): ACADM, AXL, BNIP1, CENPE, CHAF1B, CHMP3, DAB2IP, DNASE1, EGFR, GZF1, IL17RC, IRAK2, KIF20A, LRRC19, MAPT, MED7, MFN1, MYO1B, NETO2, PARK7, PLK1, PML, PTGER4, PTK2B, RGS4, RNF112, SLC18A3, SLC34A1, SLC9A9, SPR, STAT3, THAP1, TLK2, TNFAIP3, TRIM25, YWHAE
